Source: Rummagene, which extracts columns of genes from supplementary tables. Genes are given as human symbols even where the study used another organism, and not in the table's order.

Genes (16): ATOH7 CRYBB1 DLX6 ELAVL4 FOXG1 GDF7 GFAP HES6 LMX1A PAX2 POU4F2 PROX1 RAX RLBP1 SOX1 VSX2
Column: media-1.pdf-1-Enriched_Markers
Caption: the most popular single-cell sequencing platforms can’t practically scale past a handful of conditions (**Table S1**)

Genes (23): ARR3 ATOH7 DCN ELAVL4 FOXA2 GDF7 HES6 HOXC4 NRL OPN1SW OTX2 PIK3CG POU4F2 PRDM13 PROX1 RAX RORB SOX1 TFAP2A TYRP1 VAX1 VSX1 VSX2
Column: media-1.pdf-2-Unnamed_1; media-1.pdf-3-Unnamed_1
Caption: the most popular single-cell sequencing platforms can’t practically scale past a handful of conditions (**Table S1**)

Genes (19): ATOH7 CRX CRYBB1 FOXD1 FOXG1 GRIK1 HOXD3 ISL1 LUM MYT1L OTX2 PAX2 POU4F2 PRDM13 SHH TFAP2A TTR TYR VSX2
Column: media-1.pdf-2-Unnamed_2; media-1.pdf-3-Unnamed_2
Caption: the most popular single-cell sequencing platforms can’t practically scale past a handful of conditions (**Table S1**)

Genes (16): CRX EOMES GDF15 HES1 HOXB6 ISL1 LMX1A NKX2-1 NKX2-2 ONECUT1 ONECUT2 OTX2 PROX1 RORB SOX1 TRPM1
Column: media-1.pdf-2-Unnamed_3; media-1.pdf-3-Unnamed_3
Caption: the most popular single-cell sequencing platforms can’t practically scale past a handful of conditions (**Table S1**)

Genes (5): FOXG1 GRM6 HES6 KBTBD12 OTX2
Column: media-1.pdf-2-Unnamed_4; media-1.pdf-3-Unnamed_4
Caption: the most popular single-cell sequencing platforms can’t practically scale past a handful of conditions (**Table S1**)

Genes (11): ATOH7 GLI3 MKI67 MYT1L NES OTX2 POU4F2 PROX1 RAX TTR TYRP1
Column: media-1.pdf-4-Unnamed_1; media-1.pdf-5-Unnamed_1
Caption: the most popular single-cell sequencing platforms can’t practically scale past a handful of conditions (**Table S1**)

Genes (12): BCL11B CRX FOXG1 HES6 ISL1 LMX1A POU4F2 SOX2 TFAP2A TOP2A TYR VSX2
Column: media-1.pdf-4-Unnamed_2; media-1.pdf-5-Unnamed_2
Caption: the most popular single-cell sequencing platforms can’t practically scale past a handful of conditions (**Table S1**)

Genes (9): ATOH7 MKI67 ONECUT1 OTX2 PRDM13 RORB SOX1 VIM WNT2B
Column: media-1.pdf-4-Unnamed_3; media-1.pdf-5-Unnamed_3
Caption: the most popular single-cell sequencing platforms can’t practically scale past a handful of conditions (**Table S1**)

Genes (8): HES6 MITF ONECUT1 PTN RORB SOX1 TOP2A WNT3A
Column: media-1.pdf-4-Unnamed_4; media-1.pdf-5-Unnamed_4
Caption: the most popular single-cell sequencing platforms can’t practically scale past a handful of conditions (**Table S1**)

Genes (5): ONECUT1 OTX2 RAX RORB SOX2
Column: media-1.pdf-4-Unnamed_5; media-1.pdf-5-Unnamed_5
Caption: the most popular single-cell sequencing platforms can’t practically scale past a handful of conditions (**Table S1**)

Genes (6): MAP2 OTX2 PAX2 POU4F2 RCVRN VSX2
Column: nihpp-2023.05.31.543087v1.nxml--Antibody; nihpp-2023.05.31.543087v1.pdf-10-Antibody
Caption: POU4F2PAX2VSX2MAP2OTX2ELAVL3/4RCVRN

Paper: PMC10312535
